Paper: PMC9278108
Gene lists read by software from the paper's tables and supplementary files (Rummagene). Names were converted to human gene symbols, whatever the organism studied; row order is not kept.

Column: jvi.00122-22-s0001.xlsx-HIV_Integration_Sites-Unnamed_14
Genes (50): ABCC10, ABI1, ASXL2, ATAD2, BACH2, BLM, BLTP3A, BRCA1, CAPN1, CD58, CLEC2B, DOCK10, DONSON, DRG1, ERN1, FHIT, FOXJ3, H2AC6, HDLBP, HIPK3, HLA-C, HOOK3, IGF1R, KDM2A, MAN1C1, MGAT1, MGAT4A, MRTFA, MYCBP2, NLRP1, NXPE3, OSBPL9, PACS1, PDCD2L, PUM2, RAB19, RABL6, RBM33, RSPRY1, STAT5B, TBL1XR1, TESPA1, TET3, TNRC6C, TPO, UBAC2, UBE2G1, UQCC1, USP48, WNK1
